Gene lists read by software from the paper's tables and supplementary files (Rummagene). Names were converted to human gene symbols, whatever the organism studied; row order is not kept.

Genes (7): HR, SORL1, CAMK4, TNFRSF19, ADAM19, ERBB4, LRFN2
Column: v1.xml-Table_1-Genes

Paper: PMC9132154
